Gene lists read by software from the paper's tables and supplementary files (Rummagene). Names were converted to human gene symbols, whatever the organism studied; row order is not kept.

Genes (17): CD19, CD22, CD28, CD3D, CD3E, CD7, CD79B, GNG7, HLA-DMA, HLA-DOA, KCTD1, LILRA2, LRP12, LRRC8C, TRAT1, TSPAN2, VPREB3
Column: fonc-04-00134.nxml--Gene_name
Caption: the type of transcripts identified as being over-expressed. We ran two subsequent analyses using CD**3**  Comparison of T-ALL to HSC and PBMC normal gene expression profilesCD3D*TRBC1*CD1E*TRDC*TRDV3CD2*CD28CD3E*CD7*CD1B*HHIP*CD96*CD99*CD3G*AQP3IL-7R*LPAR6CD8AIL2RG*PVRIGTSPAN7HMMR*IGSF10VANGL1TFRCTROCACNB3MAGED1CHRNA5FAF1PTK7A1BGGPC2LRRC37A3IGHMRC2SCNN1ALGR4

Genes (36): ARHGAP45, CD1B, CD1E, CD2, CD247, CD28, CD37, CD3D, CD3E, CD3G, CD52, CD69, CD7, CD84, CD96, CD99, CLEC2B, CMTM6, CXCR4, EVI2B, HHIP, HMMR, IL2RG, ITGA4, LPAR6, LRRC70, LST1, MICB, ORAI2, P2RY8, PTGER4, PTPRC, PTPRCAP, SELL, SLC39A8, TSHR
Column: fonc-04-00134.nxml--Unnamed_2

Genes (39): CD19, CD24, CD37, CD52, CD53, CD58, CD69, CD72, CD79A, CD79B, CLEC2B, CMTM6, CMTM7, CXCR4, EVI2B, FCMR, FLT3, HLA-DMA, HLA-DPA1, HLA-DRA, HMHB1, ICAM3, ITGA4, LILRA2, LILRB2, LRRC70, LST1, LY9, MICB, MILR1, MME, MS4A1, PAG1, PTGER4, SELL, SLC39A8, TLR1, VPREB1, VPREB3
Column: fonc-04-00134.nxml--Unnamed_7

Genes (26): A1BG, B2M, CACFD1, CD3D, CD46, FAF1, FGFR1, GPC2, HHIP, IGH, ITGAE, ITGB1, ITM2A, LAX1, LIME1, OTOP2, SLC22A7, SLC39A8, SLC7A5, TBXA2R, TFRC, TMEM237, TNFRSF21, TRO, TSPAN7, VANGL1
Column: fonc-04-00134.nxml--Symbol

Genes (24): A1BG, AQP3, CACNB3, CD28, CD3D, CD8A, CHRNA5, FAF1, GPC2, HHIP, IGH, IGSF10, LGR4, LPAR6, LRRC37A3, MAGED1, MRC2, PTK7, PVRIG, SCNN1A, TFRC, TRO, TSPAN7, VANGL1
Column: fonc-04-00134.nxml--Symbol_1

Paper: PMC4050364
